Paper: PMC10148515
Source: Rummagene, which extracts columns of genes from supplementary tables. Genes are given as human symbols even where the study used another organism, and not in the table's order.

Column: 12887_2023_Article_4024.nxml--Responsible_gene
Caption: group of primary immunodeficiency leading to recurrent infections, highlights the critical role of neutrophils [**1**]  The severe congenital neutropenia subtypes and their phenotype [18]CSF3RSCN6SCN5SCN4SCN3GFI1SCN1SCN8WAS
Genes (5): G6PC3, JAGN1, SRP54, HAX1, VPS45
